Paper: PMC5979346
Source: Rummagene, which extracts columns of genes from supplementary tables. Genes are given as human symbols even where the study used another organism, and not in the table's order.

Column: ijms-19-01124.nxml--Gene
Caption: have identified genes with a potential role in the pathogenesis and pathophysiology of APAs (**Table 2**)  Differentially expressed genes in aldosterone-producing adenomas and their reference tissues used in transcriptome studiesUpregulated GenesCYP11B2Calcium SignalingVSNL1CALN1CALM2PCP4Nuclear receptor Transcription FactorsNR4A1NR4A2NR5A1NR0B1G-protein-coupled ReceptorsLHCGRGNRHRHTR4PTGER1MC2RAGTR1OthersNEFMTDGF1NPNTDownregulated GenesGSTA1SFPR2
Genes (19): CALM2, PCP4, NR4A2, GSTA1, CYP11B2, MC2R, NR4A1, HTR4, NPNT, NR0B1, GNRHR, NEFM, PTGER1, CRIPTO, VSNL1, LHCGR, NR5A1, CALN1, AGTR1
